Source: Rummagene, which extracts columns of genes from supplementary tables. Genes are given as human symbols even where the study used another organism, and not in the table's order.

Genes (7): CLCN5 FAM20C FGF23 FGFR1 GNAS KL SLC34A3
Column: 12887_2024_4589_MOESM1_ESM.pdf-0-Phenotype_1; 12887_2024_4589_MOESM2_ESM.docx-1-Phenotype_1

Genes (49): ADAMTS10 ADAMTS2 ADAMTSL2 AGPS ALG12 ALMS1 ALPL ANKH ARL6 ARSB ARSL ATP6V0A2 ATP7A ATP8B1 ATR ATRX B3GLCT B4GALT7 BBS1 BBS10 BBS12 BBS2 BBS4 BBS5 BBS7 BBS9 BMPR1B BRAF BRCA2 BTK BUB1B CA2 CCDC28B CEP290 CHD7 CHRNG CHST3 CLCN5 COL10A1 COL11A1 COL11A2 COL1A1 COL1A2 COL2A1 COL5A1 COL5A2 COL9A1 COL9A2 MPLKIP
Column: 12887_2024_4589_MOESM3_ESM.docx-0-ACAN

Genes (49): COMP CRTAP CTDP1 CTSK CUL4B CUL7 CYP11B1 CYP19A1 CYP21A2 CYP27B1 DHCR7 DYM EBP EFNB1 EIF2AK3 ERCC2 ERCC3 ESCO2 EVC EVC2 EXT1 EXT2 FANCA FANCB FANCC FANCD2 FANCE FANCF FANCG FANCI FANCL FANCM FBN1 FBN2 FGD1 FGF23 FGFR2 FGFR3 FLNA FLNB FOXC1 FUCA1 G6PC1 GALNS GDF5 GH1 GHR GHRHR GHSR
Column: 12887_2024_4589_MOESM3_ESM.docx-0-COL9A3

Genes (49): CILK1 GLB1 GLI3 GNAS GNPAT GNPTAB GPC3 GUSB HCCS HESX1 HMGA2 HOXD13 HPRT1 HRAS HSPG2 HYAL1 IDUA IFT80 IGBP1 IGF1 IGF1R IGF2 IHH IKBKG JAG1 KCNJ2 KDM5C KIFBP KRAS LBR LEMD3 LHX4 LIFR LIG4 LMNA LRP5 MAP2K1 MAP2K2 MATN3 MC4R MECP2 MGP MKKS MKS1 MMP13 MRPS16 MYCN NBN P3H1
Column: 12887_2024_4589_MOESM3_ESM.docx-0-GJA1

Genes (48): NF1 NIPBL NOG NPR2 NSD1 OCRL OFD1 PAPSS2 PAX3 PAX8 PCNT PEX7 PHEX PHF6 PITX2 POU1F1 PQBP1 PROP1 PTCH1 PTCH2 PTEN PTH1R PTPN11 RAB23 RAB3GAP1 RAB3GAP2 RAF1 RAI1 RBM28 RECQL4 RNF135 ROR2 RPL11 RPL35A RPL5 RPS17 RPS19 RPS24 RPS6KA3 RPS7 RUNX2 SBDS SDHA SECISBP2 SEMA3E SHH SHOX SHROOM4
Column: 12887_2024_4589_MOESM3_ESM.docx-0-NEU1

Genes (39): SLC26A2 SLC29A3 SLC2A2 SLC34A3 SLC35C1 SLC35D1 SLC37A4 SLC39A13 SLC4A4 SLC6A8 SMARCAL1 SMC1A SMC3 SMPD1 SMS SOS1 SOST SOX3 SPART SRY STAT5B TBCE TBX1 TBX15 TCF4 TGFBR1 TGFBR2 THRB TNFRSF11B TP63 TRAPPC2 TRIM32 TRIM37 TRPS1 TRPV4 UBR1 WNT7A WRN ZBTB16
Column: 12887_2024_4589_MOESM3_ESM.docx-0-SIL1

Genes (15): CHD1L CLIC4 DENND4B DPH2 H3-3A IARS2 MACF1 MFN2 NUF2 POGZ PPP1R15B PTPRU RIT1 UBR4 USP24
Column: 12887_2024_4589_MOESM3_ESM.docx-1-Gene_s

Paper: PMC10865686
